Paper: PMC8905745
Gene lists read by software from the paper's tables and supplementary files (Rummagene). Names were converted to human gene symbols, whatever the organism studied; row order is not kept.

Column: 13075_2022_Article_2755.nxml--Gene
Caption: evaluated the association of the 14 candidate SNPs with SU levels and FEUA (Table **3**)  Association analyses between 14 candidate SNPs and serum urate and FEUA in the development cohortEffectPDZK1MUC1GCKRSLC2A9ABCG2SLC22A9PLA2G16FLRT1NRXN2AIPALDH2COMMD4
Genes (12): FLRT1, AIP, MUC1, NRXN2, COMMD4, GCKR, SLC22A9, ALDH2, PLAAT3, PDZK1, ABCG2, SLC2A9

Column: 13075_2022_2755_MOESM1_ESM.docx-0-Gene
Caption: ratio and 95% confidence intervals of each SNP allele are shown in Supplementary Table **S1**  Additional file 1: Supplementary Table S1. Association analyses between 20 SNPs and gout in the development cohort. Supplementary Table S2. Performances of different models for RUE in the internal test sets and validation cohort. Supplementary Table S3. Performances of models under XGBoost for RUE in the internal test sets
Genes (18): MUC1, FLRT1, ALDH2, PLAAT3, COMMD4, NRXN2, GCKR, SLC17A1, MAF, SLC2A9, SLC22A9, IGF1R, ABCG2, BCAS3, CUX2, PDZK1, AIP, MLXIPL
